Paper: PMC7198815
Gene lists read by software from the paper's tables and supplementary files (Rummagene). Names were converted to human gene symbols, whatever the organism studied; row order is not kept.

Column: Data_Sheet_1.docx-0-Analyzed_Gene
Caption: listed as candidates for albinism in the literature (Kondo and Hearing, 2011; Chang, 2012) (**Supplementary Table S1**)  Click here for additional data file
Genes (15): TPCN2, TYR, POMC, IRF4, LRMDA, MC1R, SLC45A2, SLC24A4, DCT, ASIP, TYRP1, SLC24A5, MITF, GPR143, OCA2

Column: fgene-11-00397.nxml--Case_ID
Caption: high impact with a score of 24.5. Genetic and clinical data are summarized in **Table 3**  Phenotype and genetic summary of a Brazilian pediatric albino cohortC1C2C3C4C5C6C7C8
Genes (6): C4A, C5, C3, C7, C6, C2
